Source: Rummagene, which extracts columns of genes from supplementary tables. Genes are given as human symbols even where the study used another organism, and not in the table's order.

Genes (2122): AAMP, AARS2, AATF, ABAT, ABCA12, ABCA7, ABCC8, ABCD1, ABCD2, ABL1, ACACB, ACER1, ACIN1, ACMSD, ACOX1, ACP5, ACSL4, ACSM2A, ACSM2B, ACTN2, ACTN3, ACVR1, ACVRL1, ADAM10, ADAM17, ADAM28, ADAMTS16, ADAMTS3, ADAR, ADARB1, ADCY1, ADCY3, ADCY4, ADCY5, ADCY6, ADCY7, ADCY8, ADCYAP1, ADD3, ADGRL3, ADH5, ADIPOQ, ADM, ADNP2, ADORA1, ADORA2A, ADRA1A, ADRA2A, ADRA2B, ADRB2, ADSS1, AGER, AGO2, AGO3, AGPAT1, AGPAT3, AGRP, AGT, AGTR1, AGTR2, AGXT, AICDA, AIF1, AIFM1, AIMP2, AIRE, AKAP13, AKAP3, AKAP9, AKR1B1, AKR1C2, AKR1C3, AKR1D1, AKT1, AKT2, ALAD, ALDH1A2, ALDH3B2, ALDOA, ALG10B, ALG2, ALOX12, ALOX15, AMBN, AMH, AMT, ANAPC11, ANKRD1, ANKRD11, ANO6, ANP32B, ANTXR1, ANXA3, ANXA5, AOC1, AP2A1, AP2S1, APC, APC2, APH1A, APIP, APOA1, APOA2, APOA4, APOB, APOBEC1, APOBEC3C, APOC1, APOC3, APOD, APOE, APOL2, APP, AQP1, AQP3, AQP9, AR, ARC, ARCN1, ARF4, ARFGEF1, ARFGEF2, ARG1, ARG2, ARHGAP44, ARHGEF2, ARHGEF7, ARID1A, ARID3A, ARID5B, ARL4C, ARL6IP5, ARL8B, ARPIN, ARRB2, ARSB, ARV1, ASCC3, ASF1A, ASIC1, ASIP, ASPH, ASPM, ASS1, ASTL, ASXL1, ATAD2, ATAD5, ATG5, ATIC, ATM, ATP13A2, ATP1A2, ATP1B1, ATP1B2, ATP1B3, ATP2B4, ATP5F1B, ATP5F1D, ATP5MF, ATP5PF, ATP5PO, ATP6V0A2, ATP6V0A4, ATP6V0D1, ATP6V1F, ATP7A, ATP8A2, ATRX, ATXN2, ATXN7L3, AURKB, AUTS2, AVIL, AVP, AVPR1B, AWAT2, AZIN1, AZIN2, AZU1, B2M, B3GNT2, B4GALT1, B4GALT5, BAD, BAG5, BAK1, BASP1, BATF, BAX, BAZ1B, BBS12, BCAR1, BCAS2, BCDIN3D, BCL6, BDP1, BEND3, BEX3, BGN, BHLHA15, BHLHE41, BIK, BIN1, BLM, BLOC1S4, BMAL1, BMI1, BMP10, BMP2, BMP4, BMP6, BMPER, BMPR1B, BMPR2, BNC2, BNIP3L, BOK, BORA, BPI, BPNT2, BPTF, BRCA1, BST1, BST2, BTG1, BTN2A2, BTN3A1, BYSL, C1D, C1QL4, C1QTNF1, C1QTNF12, C1QTNF2, C1QTNF3, C2CD3, C4A, C5, C5AR1, C5AR2, C8A, C9orf72, CA2, CA5A, CACNA1H, CACNA2D1, CACNB3, CACNG2, CACTIN, CADM1, CALB1, CALCOCO2, CALHM1, CALM1, CALM3, CAMK2A, CAMKMT, CANX, CAPN3, CARD16, CARD8, CARMIL2, CASP1, CASP3, CASP8, CASQ1, CATSPER2, CAV1, CAV3, CBARP, CCDC40, CCDC47, CCDC63, CCL1, CCL13, CCL19, CCL2, CCL21, CCL5, CCM2L, CCN1, CCN2, CCN3, CCNA2, CCNB1, CCNB1IP1, CCNE1, CCNH, CCNO, CCNT1, CCR1, CCR7, CCR8, CCR9, CCT4, CD1E, CD200R1, CD226, CD247, CD274, CD28, CD300A, CD36, CD3E, CD40LG, CD55, CD63, CD74, CD80, CD86, CD96, CDC20, CDC42EP2, CDC42EP3, CDC50A, CDCA5, CDCA8, CDH17, CDHR1, CDK5, CDK5R1, CDK5RAP2, CDK7, CDK9, CDKN1B, CDKN1C, CDKN2B, CDKN2D, CDON, CDX2, CDX4, CEACAM1, CEBPA, CEBPB, CELF1, CELSR3, CENPE, CENPH, CENPI, CENPK, CENPS, CEP131, CEP76, CEP83, CERS2, CETN2, CFAP100, CFAP20, CFL1, CFTR, CHAC1, CHD1, CHD5, CHD7, CHERP, CHI3L1, CHIA, CHL1, CHM, CHMP1A, CHMP2A, CHMP4A, CHMP4B, CHMP4C, CHMP5, CHODL, CHP1, CHPF2, CHRNA5, CHRNA7, CHRNB1, CHRNB2, CHST9, CIB1, CISH, CITED1, CITED2, CKAP2, CKMT2, CLC, CLCF1, CLCN3, CLCNKB, CLDN23, CLEC10A, CLEC16A, CLEC5A, CLIC1, CLIP3, CLOCK, CLP1, CLU, CNGB1, CNIH2, CNMD, CNOT12, CNOT3, CNOT4, CNPPD1, CNR1, CNR2, CNTFR, CNTN1, CNTN6, CNTRL, COA3, COL16A1, COL18A1, COL1A1, COL21A1, COL3A1, COL4A3, COL4A4, COL5A3, COL8A1, COLQ, COMP, CORO1A, COX10, COX8A, CPB2, CPEB3, CPLANE1, CPLX1, CPLX2, CPN1, CPNE2, CPQ, CPS1, CPT1A, CPT2, CR2, CRABP1, CRABP2, CREB1, CREB3L1, CREM, CRH, CRHR1, CRIP1, CRIPTO, CRISP3, CRK, CRKL, CRP, CRTC1, CRY1, CRYAB, CRYBB1, CRYM, CSE1L, CSF1, CSF2, CSF3R, CSK, CSNK1A1L, CSNK1D, CSNK1E, CST11, CST3, CST9L, CSTA, CTBP2, CTC1, CTCFL, CTDSPL, CTH, CTNNA3, CTNNB1, CTNND2, CTR9, CTSC, CTSS, CTSZ, CTTN, CUL3, CWC15, CX3CR1, CXADR, CXCL11, CXCL12, CXCL13, CXCL3, CXCL8, CXCR2, CYBA, CYC1, CYLD, CYP11B1, CYP17A1, CYP19A1, CYP1A1, CYP26A1, CYP2D6, CYP2D7, CYP2S1, CYP3A4, CYP3A5, CYP46A1, CYP4A11, CYP4F8, CYP51A1, CYSLTR1, DAB2, DAB2IP, DAG1, DAGLB, DAPK1, DAXX, DBF4, DBF4B, DCAF7, DCANP1, DCC, DCDC2, DCN, DCP1A, DCSTAMP, DCTN1, DDHD1, DDIT3, DDIT4, DDX1, DDX11, DDX28, DDX39B, DDX52, DEAF1, DEFA1, DEFB104B, DERPC, DGAT2, DGKQ, DHFR, DHX36, DHX9, DIO3, DIPK2A, DIS3L2, DISP3, DKC1, DKK1, DKK2, DKK4, DLC1, DLG1, DLG4, DLL1, DLL3, DLL4, DLX1, DLX2, DLX5, DLX6, DMPK, DMRT1, DNAAF1, DNAAF11, DNAJA1, DNAJB6, DNAJB9, DNAJC10, DNAJC15, DNAJC19, DNAJC27, DNASE2, DNM1, DNMT3A, DNPH1, DPCD, DPEP1, DPP4, DPYSL2, DR1, DRD2, DRD3, DRD4, DRD5, DROSHA, DSCAM, DSCAML1, DSP, DSTN, DTX3, DUOX2, DUOXA2, DUSP10, DUSP19, DUSP2, DVL1, DYNC1H1, DYNC1LI1, DYNLL2, DYNLRB2, DYRK1A, DYRK2, DYSF, E2F3, E2F4, E2F7, ECE2, ECHS1, ECM2, ECT2, EDN1, EDN3, EDNRA, EEF1D, EFNB3, EFS, EGF, EGFR, EGLN2, EGR1, EGR2, EGR3, EHMT2, EIF2AK4, EIF2S1, EIF3M, EIF4E, EIF4EBP1, EIF4EBP2, EIF5AL1, EIF6, ELAC1, ELK1, ELOVL7, EMILIN1, EMP2, EMX1, ENDOG, ENG, ENO1, ENPP1, ENSA, EP300, EPB41, EPHA1, EPHA2, EPHA4, EPHB1, EPHX1, EPO, EPRS1, EPS8, EPS8L2, ERBB2, ERBB4, ERCC1, ERI3, ERP27, ERP29, ERRFI1, ESCO2, ESR2, ESRRA, ESRRG, ETFBKMT, ETFRF1, EXOC7, EXT1, EXT2, EXTL2, EYA2, EYA4, EZH2, EZR, F11, F2R, F2RL1, F7, FABP3, FABP6, FADD, FAF1, FAIM2, FAM107A, FAM168A, FAM20C, FAM89B, FARP1, FASLG, FASN, FBLN1, FBN2, FBXL2, FBXO4, FBXW11, FBXW5, FBXW7, FCER1G, FCER2, FCGR2B, FCGR3A, FCRL3, FDFT1, FEN1, FER, FER1L5, FERRY3, FEZ2, FFAR4, FGA, FGD2, FGD4, FGF10, FGF12, FGF2, FGF21, FGF7, FGF9, FGFR1, FGFR2, FGFR3, FGG, FGR, FIG4, FIGN, FIS1, FITM1, FKBP1B, FKBP4, FLNA, FLOT1, FLRT3, FLT3LG, FLT4, FLVCR1, FMR1, FOXA1, FOXF1, FOXG1, FOXH1, FOXN1, FOXO1, FOXO4, FOXP2, FOXP3, FOXS1, FRAS1, FRMD7, FRMPD1, FRRS1L, FRS2, FSHB, FSTL3, FSTL4, FXN, FXYD3, FYB2, FYCO1, FZD2, FZD5, FZD6, G6PD, GAB1, GABRA1, GABRA3, GABRB1, GABRB3, GADD45A, GAK, GALNT2, GALR1, GAPDH, GAR1, GART, GAS6, GATA1, GATA2, GATA3, GATA4, GATA6, GBP1, GCG, GCHFR, GDF15, GDF2, GDF7, GDI1, GEMIN5, GEMIN8, GFAP, GGA1, GGT1, GGT6, GHRL, GIGYF1, GIPC1, GIPR, GLI1, GLI2, GLI3, GLRA2, GLS, GLUD2, GMIP, GMPR2, GMPS, GNAI1, GNAQ, GNB3, GNB5, GNG2, GNL3L, GNLY, GNRH1, GOLGA2, GOLGA5, GOLGA8A, GOLPH3L, GOSR2, GOT1, GPAM, GPAT4, GPBAR1, GPC1, GPC3, GPC4, GPD1, GPER1, GPHB5, GPI, GPLD1, GPNMB, GPR101, GPR143, GPR176, GPR68, GPRASP3, GPX1, GRB10, GREM1, GRIA1, GRIK2, GRIK5, GRIN1, GRIN2D, GRIPAP1, GRM7, GRN, GRSF1, GSC, GSK3A, GSK3B, GSTM2, GSTO1, GTF2H3, GTF2H4, GTF3C1, GUSB, H1-0, H1-1, H1-10, H1-2, H1-5, H1-6, H1-8, H2BC1, H2BC12L, H2BW2, H3C12, H3C3, H4C1, H4C8, HAMP, HAP1, HAS2, HAVCR2, HCN1, HDAC1, HDAC3, HDAC4, HDAC9, HDDC2, HELT, HES1, HES5, HEY1, HEYL, HFE, HGF, HGS, HHLA2, HIF1A, HINFP, HIP1, HIP1R, HIPK2, HJURP, HK1, HK2, HLA-C, HLA-E, HLA-G, HLX, HM13, HMG20A, HMGB1, HMGCLL1, HMOX1, HMOX2, HNRNPA3, HNRNPD, HNRNPK, HNRNPU, HNRNPUL1, HOPX, HORMAD2, HOXA11, HOXA7, HPN, HPX, HRAS, HRC, HRH1, HS3ST3B1, HS6ST1, HSF4, HSP90AB1, HSPA1A, HSPA2, HSPA5, HSPB1, HSPD1, HSPH1, HTR2B, HTR2C, HTR7, HTRA1, HTRA2, HTRA4, HUS1B, HYAL2, ICAM1, ICAM2, ICE1, ID1, ID2, ID3, IDH2, IDI1, IDO2, IFI16, IFI27, IFIH1, IFIT3, IFNA2, IFNA5, IFNA8, IFRD1, IFT122, IFT172, IFT52, IFT54, IFT80, IFT88, IGF1R, IGF2, IGFBP3, IGFBP5, IHH, IL10, IL12B, IL12RB1, IL13, IL15, IL17F, IL1B, IL1RAPL1, IL1RAPL2, IL2, IL20RB, IL23A, IL23R, IL27, IL31RA, IL33R, IL36RN, IL4, IL4R, IL6, IL7, IMMT, INHBA, INPP1, INPP5A, INPP5E, INPP5F, INPP5J, INS, INSIG1, INSR, IQGAP2, IQGAP3, IRAK3, IRAK4, IRF1, IRF4, IRF5, IRF7, IRGM, IRS1, ISG20, ISL1, ITCH, ITGA2, ITGA4, ITGA5, ITGB7, ITPKA, ITPKB, IZUMO1, JAK2, JAML, JARID2, JCAD, JMJD6, JMY, KANK1, KAT2A, KCNA2, KCNA5, KCNAB2, KCNB1, KCNC2, KCND3, KCNE2, KCNE4, KCNG2, KCNIP1, KCNIP2, KCNJ10, KCNJ14, KCNJ2, KCNJ3, KCNJ8, KCNK2, KCNMB4, KCNN4, KCTD11, KCTD19, KDF1, KDM1A, KDM3A, KDM5A, KDM6B, KDR, KHDRBS1, KIF19, KIF1B, KIF3C, KIF5B, KIFAP3, KIFC1, KIR2DL4, KIT, KLF15, KLF2, KLF6, KLK7, KLK8, KLRK1, KMO, KRAS, KRIT1, KRT18, KRT20, KRT6A, LAMA3, LAMC1, LARP6, LATS1, LBH, LBP, LBX1, LCA5L, LCE3E, LCE4A, LCN1, LDLR, LDLRAD3, LDLRAP1, LEF1, LEFTY1, LEMD2, LEMD3, LEO1, LEP, LEPR, LFNG, LGALS9, LGI4, LHCGR, LHX3, LIF, LILRA5, LILRB1, LILRB2, LILRB3, LILRB4, LIMCH1, LIMD1, LIMS1, LIN7C, LIPM, LMAN1, LMF1, LOC102723475, LOC102724971, LOXL3, LPCAT1, LPO, LRAT, LRP4, LRP5, LRP6, LRP8, LRRC15, LRRC49, LRRC52, LRRC7, LRRC8A, LRRC8D, LRRK2, LRSAM1, LTA, LTF, LTK, LY6G6F, LYN, LYRM7, LYZL2, MACF1, MAD2L2, MAFG, MAGI2, MALT1, MAN1B1, MAP1LC3A, MAP2, MAP2K1, MAP2K6, MAP3K10, MAP3K20, MAP3K3, MAP3K8, MAP6, MAPDA, MAPK1, MAPK11, MAPK14, MAPK15, MAPK3, MAPK8, MAPKAP1, MAPKAPK5, MAPKBP1, MAPRE2, MAPRE3, MAPT, MARK2, MAS1, MAZ, MBNL1, MCAT, MCFD2, MCRS1, MCTS1, MDFIC, MDM2, MEF2C, MEF2D, MEI4, MEIS2, MELTF, MEN1, MEOX2, MEPCE, MET, METTL1, METTL16, METTL23, METTL2A, METTL3, MFF, MGAT4A, MGST1, MIB2, MID2, MIF, MIP, MITF, MKKS, MLH1, MLYCD, MMP12, MMP13, MMP14, MMP15, MMP2, MMP9, MMRN2, MNX1, MON2, MOSPD2, MPC1, MPC2, MPO, MPP7, MPPE1, MPV17L, MRE11, MRPL13, MRPL27, MRPS18C, MSH6, MSX1, MSX2, MT-ATP6, MT-CYB, MT-ND2, MT1X, MTA2, MTAP, MTCH2, MTCL2, MTHFD1, MTHFD1L, MTHFD2L, MTMR2, MTNR1B, MTOR, MUC1, MUC17, MUC6, MUS81, MVD, MXD4, MYC, MYCN, MYF5, MYH6, MYH7, MYL2, MYL3, MYLK3, MYO16, MYO18A, MYORG, N4BP2L2, NAA10, NAA40, NAB2, NACC2, NAGPA, NANOS3, NAP1L5, NAV3, NBN, NCAPG, NCAPH, NCF2, NCK1, NCKAP1, NCKAP1L, NCKAP5L, NCOA3, NDC1, NDFIP1, NDUFA10, NDUFB9, NEB, NECTIN3, NEDD1, NEK5, NELFCD, NES, NEU3, NEUROD2, NFATC1, NFATC2, NFE2L2, NFKB1, NFYC, NHERF4, NIPBL, NKX2-5, NKX3-1, NKX6-2, NLGN1, NLGN3, NLGN4X, NLGN4Y, NLRP2, NLRP2B, NLRP3, NLRP6, NMD3, NME6, NNAT, NOD1, NODAL, NOG, NOP53, NOS1, NOS3, NOTCH1, NOTCH2, NOX1, NOX4, NOX5, NPAS2, NPBWR2, NPFF, NPM2, NPPA, NPRL3, NPY5R, NR1D1, NR1H2, NR1H4, NR2E1, NR4A1, NR4A3, NR5A1, NRG1, NRROS, NRXN1, NRXN2, NSMCE2, NSMF, NT5C1A, NT5C3B, NT5E, NT5M, NTF4, NTN1, NTN4, NTRK1, NTRK2, NTRK3, NUBP1, NUDT11, NUDT16, NUP205, NUP42, NUP43, NUP50, NUP54, NUP62, NUP98, OAZ2, OBSL1, OCRL, OLFM1, OLFM4, OLIG2, OMD, ONECUT1, OPA1, OPHN1, OPRK1, OPRPN, OPTN, OR52M1, ORM1, ORM2, ORMDL2, OSBPL10, OSBPL3, OSBPL8, OVOL2, OXSM, P2RX2, P2RX3, P2RX4, P2RX7, P2RY4, P4HTM, PADI4, PAEP, PAFAH1B1, PAIP1, PAK2, PAK4, PANX1, PAPOLG, PARD6A, PARK7, PARN, PARP1, PARVB, PASK, PAWR, PAX2, PAX6, PAX8, PAXIP1, PBX1, PCDHB9, PCID2, PCSK9, PDCD10, PDCD4, PDE12, PDE1B, PDE4B, PDE4D, PDE6A, PDGFB, PDGFRA, PDGFRB, PDILT, PDLIM5, PDXDC1, PDXK, PEMT, PEX11A, PEX16, PEX5L, PEX6, PGK1, PGM2, PGP, PHB2, PHF24, PHF8, PHPT1, PID1, PIERCE1, PIF1, PIK3C3, PIK3CA, PIK3CG, PIK3R5, PIK3R6, PINK1, PIP4P1, PJA2, PKD2, PKDCC, PKDREJ, PKIB, PKIG, PKN2, PKP3, PLA2G2E, PLA2G2F, PLA2G3, PLA2G5, PLA2R1, PLAA, PLAAT4, PLAC8, PLAG1, PLCB1, PLCD3, PLCG1, PLCG2, PLD4, PLEK, PLEKHA1, PLK2, PLK3, PLK5, PLN, PLXNB2, PMAIP1, PML, PNPLA2, PNPLA4, POLE3, POLR2A, POLR2G, POLR2H, POLR2J, POLR2K, POMZP3, POPDC1, POSTN, POU3F2, POU3F4, POU4F2, PPARA, PPARG, PPARGC1A, PPARGC1B, PPIAL4C, PPIAL4D, PPM1F, PPP1R14D, PPP1R16B, PPP1R3E, PPP1R9A, PPP1R9B, PPP2R1A, PPP2R1B, PPP3CB, PPP3CC, PPP3R1, PPP6R1, PPT1, PRDM1, PRDM16, PRDX6, PRG3, PRICKLE1, PRICKLE2, PRIM2, PRKAA1, PRKACA, PRKAG2, PRKAR1A, PRKCE, PRKCG, PRKCQ, PRKCZ, PRKD2, PRKN, PRKX, PRMT5, PROCA1, PRPF39, PRPS2, PRRT2, PRSS2, PRSS21, PSEN1, PSEN2, PSMA2, PSMA3, PSMA4, PSMA5, PSMB11, PSMB3, PSMB5, PSMB8, PSMD14, PSME4, PTEN, PTGDS, PTGIS, PTGR1, PTH, PTH1R, PTK2B, PTK7, PTN, PTPN11, PTPN12, PTPN18, PTPN2, PTPN22, PTPN3, PTPRC, PUM3, PYCARD, PYCR1, PYGL, PYHIN1, RAB11B, RAB11FIP2, RAB11FIP5, RAB15, RAB17, RAB26, RAB34, RAB39A, RAB39B, RAB3B, RAB3C, RAB3GAP1, RAB3IP, RAB41, RAB7B, RAB8A, RAC2, RAC3, RACK1, RAD21L1, RAD51, RAD51AP1, RAD51C, RAD9B, RAET1G, RAF1, RAG1, RALBP1, RAN, RANBP2, RANBP3L, RANGRF, RAP1B, RAP2C, RAPGEF1, RARA, RARG, RARRES2, RASA1, RASA4, RASIP1, RB1, RBKS, RBM14, RBM24, RBM3, RBP4, RBPJ, RC3H2, RCC2, RCSD1, RDH11, REG3A, REG3G, RESF1, RFC5, RFFL, RFTN1, RFX3, RGCC, RGN, RGS14, RGS9BP, RHEB, RHOA, RHOBTB2, RIGI, RILP, RIMS1, RIPK1, RIPK3, RIPOR2, RNASEL, RNF139, RNF19A, RNF31, ROCK1, ROPN1B, RORA, RORB, RP1, RPA1, RPA3, RPL18, RPL5, RPS27A, RPS3, RPS6KA6, RPS6KB1, RPS7, RRAS, RREB1, RRP1B, RSF1, RSPH4A, RSPO2, RTEL1, RTKN2, RUNX1, RUNX2, RUNX3, RUVBL2, S100A12, S100A7, S1PR1, SAMHD1, SAMTOR, SAP18, SASH3, SCAF8, SCAMP5, SCFD1, SCN11A, SCN5A, SCPEP1, SCRIB, SCX, SDCBP, SDK1, SDR16C5, SEC61A2, SEH1L, SELE, SELL, SEMA3B, SEMA3C, SEMA3D, SEMA3E, SEMA4B, SEMA4D, SEMA5B, SEMA6A, SEMA6B, SEMA7A, SENP6, SERPINB9, SERPINE1, SERPINE2, SERPINF2, SESN1, SESN2, SETD2, SETMAR, SETX, SF3A1, SFPQ, SFRP1, SFRP2, SFTPD, SGCZ, SGK3, SGO1, SGPP2, SGTA, SH2D1B, SH3BP1, SH3RF2, SH3TC2, SHH, SHKBP1, SHLD1, SHOX2, SIK1, SIK2, SIN3A, SIPA1L1, SIPA1L3, SIRPA, SIRPB1, SIRT1, SIRT2, SIRT4, SIX4, SKI, SKIC8, SKP2, SLAIN2, SLAMF8, SLC12A7, SLC12A9, SLC16A11, SLC17A3, SLC1A1, SLC1A3, SLC1A4, SLC22A13, SLC22A16, SLC22A5, SLC22A9, SLC24A4, SLC25A13, SLC25A25, SLC25A6, SLC26A2, SLC26A3, SLC27A4, SLC29A1, SLC30A3, SLC30A7, SLC32A1, SLC33A2, SLC34A2, SLC35D1, SLC36A1, SLC39A5, SLC46A2, SLC51B, SLC6A3, SLC6A4, SLC7A10, SLC7A11, SLC7A5, SLC8A2, SLC9A1, SLFN13, SLMAP, SMAD1, SMAD3, SMAD4, SMAD6, SMAD7, SMC1A, SMCHD1, SMG1, SMPD1, SMPD3, SNAI1, SNAI2, SNAP47, SNCA, SNTA1, SNW1, SNX10, SOAT1, SOAT2, SOCS5, SOD1, SORBS1, SORL1, SOSTDC1, SOX10, SOX11, SOX14, SOX17, SOX2, SOX30, SOX4, SOX6, SOX9, SP100, SPAG5, SPATA2, SPHK1, SPINK5, SPINT1, SPIRE1, SPIRE2, SPON2, SPRY1, SPRY2, SPRY3, SPX, SRARP, SRF, SRR, SRSF10, SRSF12, SSC5D, SSH1, STAC3, STAG2, STAP1, STAR, STAT1, STAT3, STAT5A, STAT5B, STAT6, STC1, STC2, STEAP2, STK39, STK4, STMN2, STOX1, STRA6, STUB1, STX1B, STX4, STXBP5, SUCLG1, SUFU, SULF1, SULT1A1, SUMO1, SUN1, SUN2, SUN5, SUV39H1, SUV39H2, SUZ12, SV2A, SVBP, SVIP, SWAP70, SYF2, SYK, SYNCRIP, SYNE4, SYT11, SYT5, SYT6, SYT8, SYT9, TAB1, TACC3, TAF11, TAF1B, TAF9, TAFA3, TAPT1, TARDBP, TAS2R13, TBC1D10C, TBC1D30, TBC1D8, TBPL1, TBX1, TBX2, TBX20, TBX21, TBX5, TBXA2R, TCF21, TCF7L2, TCN2, TCTA, TDG, TEKT1, TENM4, TERT, TET1, TFIP11, TFRC, TGFA, TGFB1, TGFB3, TGFBR1, TGM2, THBS1, THOC1, THRB, THUMPD2, THY1, TIA1, TICAM1, TIGAR, TIGIT, TIMM17B, TIMP1, TIMP2, TIRAP, TJP2, TLE5, TLN1, TLR2, TLR3, TLR4, TLR8, TM4SF1, TMC1, TMEM106B, TMEM14A, TMEM79, TMIE, TMIGD2, TMLHE, TMOD1, TMOD2, TNC, TNF, TNFAIP3, TNFRSF11A, TNFRSF14, TNFRSF1B, TNFSF11, TNFSF14, TNFSF4, TNIP1, TNK2, TNKS, TNNT3, TNRC6B, TNS1, TOMM20, TOMM22, TOPAZ1, TOPORS, TOR1A, TOX, TP53, TP53INP1, TP63, TP73, TPM1, TPM4, TPT1, TRA2B, TRAF2, TRAF6, TRAIP, TRAPPC3, TRDN, TREM2, TREX1, TRIB1, TRIB3, TRIL, TRIM15, TRIM16, TRIM17, TRIM25, TRIM31, TRIM32, TRIM38, TRIM44, TRIM6, TRIOBP, TRIP12, TRPM4, TRPV4, TRPV5, TSC2, TSPO, TSPYL4, TSR2, TTF2, TULP3, TWF1, TWF2, TWSG1, TXN, TXNIP, TXNRD3, TYROBP, UBAC1, UBAC2, UBB, UBC, UBE2B, UBE2D3, UBE2E1, UBE2J2, UBE2O, UBE2S, UBL5, UBQLN1, UBQLN2, UBR2, UBR5, UBXN1, UBXN2B, UCHL1, UCK2, UFD1, UGGT1, UGT1A1, UGT2B11, UIMC1, ULBP1, ULK1, UNC13B, UPP1, UQCR10, USB1, USH1G, USH2A, USP13, USP16, USP17L23, USP18, USP8, VAMP2, VAMP7, VAPB, VAV2, VAV3, VAX1, VAX2, VCP, VEGFA, VPS18, VPS28, VPS33A, VPS4B, VPS8, VSIG4, VSTM5, VWC2, WAC, WASF2, WASHC2A, WDPCP, WDR74, WDR81, WFS1, WHAMM, WHRN, WNK3, WNT1, WNT2, WNT3, WNT3A, WNT5A, WNT7A, WNT9A, WNT9B, WRAP73, WTIP, XBP1, XCL1, XIRP2, XKR4, XRCC1, XRCC3, YAP1, YBX3, YES1, YME1L1, YTHDC2, YWHAB, YWHAQ, YY1, ZAP70, ZBTB1, ZBTB18, ZBTB20, ZBTB46, ZC3H11D, ZC3H12A, ZC3H8, ZDHHC15, ZDHHC16, ZDHHC20, ZDHHC21, ZDHHC7, ZEB1, ZFP36L1, ZFP42, ZFPM1, ZFPM2, ZFYVE26, ZMPSTE24, ZMYND11, ZMYND8, ZNF277, ZNF423, ZP2, ZW10, ZWINT
Column: bt-30-1-98-supple2.xlsx-GO_BP-SP1

Paper: PMC8724844 (part 20 of 138)
